Paper: PMC8796319
Gene lists read by software from the paper's tables and supplementary files (Rummagene). Names were converted to human gene symbols, whatever the organism studied; row order is not kept.

Column: MEC-30-6791-s001.xlsx-Infection-Upstream_Regulator
Caption: comparisons F2 versus GBC, F2 versus RBC, and RBC versus GBC, respectively (Supporting Information **S3**)  File S3  Click here for additional data file
Genes (104): ADAM12 AGT ALKBH5 ANTXR2 APOE APP ATOH1 BLOC1S6 BMI1 BNIP3L BRD4 CASR CCND1 CLCA2 CLOCK COLQ CPEB4 CPXM1 CST5 CTNNB1 DLL4 E2F1 E2F4 EIF4E EPAS1 ERBB2 ERBB3 ERG ESR1 ESR2 FAS FN1 FOXC2 FOXM1 HGF HNF4A HRAS HTT IKZF1 IL4 KDM1A KDM4A KLHL21 KRAS LIMA1 LRIG1 MAPT MBTD1 MMP12 MMP3 MUC4 MYC MYCN MYOD1 NFKBIA NFYB NKX2-3 NOTCH1 NUPR1 OGA OGT OPRM1 OSM PAX3 PGR PKD1 PPP3CA PRL PSEN1 PSMB9 PTEN PTP4A1 QKI RBL2 RICTOR SASH1 SDCBP SFN SLC12A6 SMARCA4 SND1 SOX2 SP1 SP3 SP4 SPDEF SYVN1 TAL1 TCF3 TCF4 TCF7L2 TFEB TGFB1 TMOD1 TP53 TP63 TRIM24 TSC2 TWIST1 USP9X UXT ZDHHC2 ZIC2 ZNF503

Column: MEC-30-6791-s001.xlsx-Fibrosis-Upstream_Regulator
Caption: comparisons F2 versus GBC, F2 versus RBC, and RBC versus GBC, respectively (Supporting Information **S3**)  File S3  Click here for additional data file
Genes (127): ACSL4 AGT ANGPT2 APC APP ASCL1 BDNF BRD2 BRD4 BTRC CCND1 CD24 CLOCK COLQ CPXM1 CREB1 CST5 CTNNB1 DAB2 DGCR8 DNMT3A E2F1 E2F4 EGFR EGR2 EMX2 EPAS1 EPHA2 ERBB2 ERG ESR1 ESR2 EZH2 FAS FGF8 FMR1 FOS FRK GATA1 GDF2 GFI1 GLI3 GMNN HDAC4 HESX1 HIF1A HNF1B HNF4A HNRNPA2B1 HRAS HTT ID2 IKZF1 ITGB1 KDM1A KLF3 KRAS LDB1 LMNA LMO2 LRP1 MAPT MECOM MEIS1 MKNK1 MMP12 MMP3 MYC MYOC MYOD1 MYRF NEUROG3 NFASC NKX2-3 NR3C1 NRG1 NRL NSUN6 OGA PGR PIERCE1 PKD1 POU4F1 POU5F1 PRDM8 PRKAA2 PRKAR1A PRMT1 PTEN PTGDS PTP4A1 QKI REL ROCK1 ROR1 ROR2 RUNX3 RYR2 SIAH1 SNAI1 SNCA SOX1 SOX2 SOX3 SOX4 SPDEF SPRY2 SRF SS18 SYVN1 TCF4 TCF7L2 TEAD4 TET2 TGFB1 TIMP3 TNKS TP53 TP63 TP73 TRPC1 TSHZ3 TWIST1 UCHL1 WBP2 WNT1 WT1

Column: MEC-30-6791-s001.xlsx-FvG-Upstream_Regulator
Caption: comparisons F2 versus GBC, F2 versus RBC, and RBC versus GBC, respectively (Supporting Information **S3**)  File S3  Click here for additional data file
Genes (95): AGT ALDH1A1 ALKBH5 ASCL1 BDNF BMP2 CALCA CCND1 CD24 CD53 CINP CLOCK COLQ CPXM1 CREB1 CST5 DMD E2F4 EHMT1 EPAS1 ERBB2 ERG ESR1 ESR2 FGF8 FOS GPS2 GTF2I HDAC4 HGF HIF1A HNF4A HNRNPA2B1 HRAS HTT IKZF1 ITGB1 KDM1A KLF3 KRAS LBX1 LDB1 LMNA LMO2 MAPT MITF MMP12 MMP3 MTOR MYC MYOC NFASC NOTCH3 NR3C1 NRG1 NSUN6 NUPR1 OGA OXSR1 PCYT1A PGR PITX2 PKD1 POU5F1 PPARGC1A PSMB9 PTH PTP4A1 QKI REST SKIL SMO SNAI1 SNCA SOX2 SOX5 SP4 SPDEF SPRY2 STK11 SYVN1 TCF4 TCF7L2 TCOF1 TGFB1 TP53 TP63 TRPS1 TWIST1 UBE2D1 UCHL1 UPF2 WT1 XBP1 ZIC2

Column: MEC-30-6791-s001.xlsx-FvR-Upstream_Regulator
Caption: comparisons F2 versus GBC, F2 versus RBC, and RBC versus GBC, respectively (Supporting Information **S3**)  File S3  Click here for additional data file
Genes (147): ACSL4 ADCYAP1 AGT ANGPT2 ANXA7 APP ARNT ASCL1 BDNF BNIP3L BRD2 BRD4 CALCA CASZ1 CAV1 CCND1 CD24 CDH13 CDK2AP1 CINP CLOCK CLPP COL18A1 COLQ CPXM1 CREB1 CST5 CTNNB1 CX3CR1 DAB1 DAB2 DAG1 DGCR8 DPH5 E2F1 E2F4 EGFR EIF2AK3 EPAS1 ERBB2 ERG ESR1 ESR2 FAS FOS FOXO1 FOXO3 FUS GATA1 GFAP GLI3 GNB1 GON4L GPER1 HDAC4 HDAC7 HGF HIF1A HNF4A HNRNPA2B1 HRAS HSF1 HTT ID2 IKZF1 INS ITGB1 JUP KDM1A KDM5B KLF3 KRAS LAMB1 LBX1 LDB1 LMO2 MAP4K4 MAPT MECP2 MITF MMP12 MMP3 MTOR MYC MYCN MYOC NEUROG1 NEUROG3 NFASC NFYB NME1 NR3C1 NRG1 NRL NSUN6 NUPR1 OGA OGT PCYT1A PDE6B PGR PHF12 PKD1 PKM POU5F1 PPARGC1A PRKAG3 PTEN PTH PTP4A1 PTTG1 QKI RABL6 REL ROCK1 RRP1B SATB2 SFN SKIL SMARCB1 SMYD1 SNAI1 SNCA SOX2 SOX3 SP1 SPDEF SPRY2 STK11 SYVN1 TAL1 TBR1 TCF4 TCF7L2 TCOF1 TFAP2C TFAP4 TGFB1 TIMP3 TP53 TP63 TP73 TRPS1 TSHZ3 TWIST1 UCHL1 WT1

Column: MEC-30-6791-s001.xlsx-RvG-Upstream_Regulator
Caption: comparisons F2 versus GBC, F2 versus RBC, and RBC versus GBC, respectively (Supporting Information **S3**)  File S3  Click here for additional data file
Genes (19): ALKBH5 APOE APP CST5 E2F4 ESR1 HNF4A KRAS MAPT MLXIPL MYC MYCN NRAS NUPR1 PGR RICTOR SOX18 TGFB1 TP53
